Paper: PMC12339344
Source: Rummagene, which extracts columns of genes from supplementary tables. Genes are given as human symbols even where the study used another organism, and not in the table's order.

Column: fendo-16-1625307.nxml-Table_1-mRNA
Genes (13): AVEN EGR1 G3BP2 HDAC4 HMGA2 KLF9 MAPK6 MMP9 NLRP3 SEMA3A SIRT1 TLR4 TRPC6

Column: fendo-16-1625307.nxml-Table_2-mRNA
Genes (6): HMGA2 HMGB1 LIN28B SIRT6 SOX6 USP15

Column: fendo-16-1625307.nxml-Table_3-mRNA
Genes (7): HMGA2 MAPK6 ROCK2 SIRT1 SOX6 TLR4 VASN

Column: fendo-16-1625307.nxml-Table_4-mRNA
Genes (5): ERBB3 HMGA2 IGF1R SMAD2 SMAD3
